Source: Rummagene, which extracts columns of genes from supplementary tables. Genes are given as human symbols even where the study used another organism, and not in the table's order.

Genes (5): RPL32, MYC, RAD51, PALB2, BRCA2
Column: 13046_2022_2570_MOESM3_ESM.xlsx-Table_S3-Gene_name
Caption: HGSC cell lines including OVCAR-8, OVCAR-4, OVCAR-**3**  Additional file 3: Supplementary figs. T1 – T8

Paper: PMC9769062
